Gene lists read by software from the paper's tables and supplementary files (Rummagene). Names were converted to human gene symbols, whatever the organism studied; row order is not kept.

Genes (36): GRB2, NOX4, G6PD, GNG7, GRHL2, RPS6KA2, GOLIM4, F5, APOL1, HLA-B, CCDC146, PDE1A, ZNF519, SCN2A, CSNK1A1L, TRIM27, TENM2, NAT8, GYPA, COL4A1, GLUL, SLITRK3, MAPK14, SLC16A5, NVL, PDE4DIP, UMOD, SLC60A1, TMPRSS6, FTO, MGMT, GABRR1, FBXW8, WDR72, TCF7L2, ENPP7
Column: ddae203.nxml-Table_3-Closest_gene

Paper: PMC11891870
